Paper: PMC9688866
Source: Rummagene, which extracts columns of genes from supplementary tables. Genes are given as human symbols even where the study used another organism, and not in the table's order.

Column: cancers-14-05665.pdf-1-Id
Genes (12): LY96, CD4, NT5E, MYD88, CASP1, PDIA3, BAX, IL10, CASP8, IL6, IL1R1, CALR
